Paper: PMC11806711
Source: Rummagene, which extracts columns of genes from supplementary tables. Genes are given as human symbols even where the study used another organism, and not in the table's order.

Column: jir-18-1543.nxml-Table_1-Gene_Name
Genes (9): RELA PTGS2 IL6 GAPDH IL1B TNF TLR4 MMP9 VEGFA

Column: jir-18-1543.nxml-Table_2-Targets
Genes (10): MMP9 SRC VEGFA IL17A TLR4 TNF PTGS2 MAPK14 CCL5 TLR2

Column: jir-18-1543.nxml-Table_2-Targets_1
Genes (10): MMP3 FOXP3 SELP ADAM17 MMP1 PPARG MMP13 KIT NOS2 JAK2

Column: jir-18-1543.nxml-Table_3-Targets
Genes (5): VEGFA TNF MMP9 TLR4 PTGS2
